Paper: PMC10258561 (part 1 of 4)
Source: Rummagene, which extracts columns of genes from supplementary tables. Genes are given as human symbols even where the study used another organism, and not in the table's order.

Column: MSB-19-e11627-s007.xlsx-eGRN-gene_ENSEMBL
Caption: 1,411–6,742 enhancers, and 1,454–3,869 genes (Fig 1E, Appendix Fig S4A–C; Table 1 and Datasets **[Link]**)  Dataset EV1  Click here for additional data file
Genes (1494): A4GALT AAMP AASS ABCA5 ABCD1 ABCE1 ABHD2 ABHD3 ABHD4 ACBD3 ACKR1 ACKR2 ACOT12 ACOT9 ACTBL2 ACTG2 ACTL6A ADAMTS14 ADAMTS15 ADAMTS17 ADARB1 ADARB2 ADCY1 ADD2 ADGRB2 ADGRE1 ADGRE3 ADH5 ADI1 ADIPOR1 ADRB2 ADSS2 AFDN AGBL3 AGPS AHCTF1 AHI1 AIF1L AIFM1 AIFM2 AK7 AKR1C1 AKR7A3 ALAS1 ALDH2 ALDH9A1 ALG6 ALG9 ALKBH5 ALPL ALYREF AMMECR1 AMOTL2 ANGPTL4 ANGPTL6 ANK3 ANKDD1A ANKEF1 ANKRD18B ANKRD36C ANKZF1 ANP32A ANP32E ANXA11 ANXA8 ANXA8L1 AOC1 AP1S2 AP1S3 APOE APOO AQP3 ARHGAP10 ARHGAP18 ARHGEF40 ARL11 ARL13B ARL17A ARL6IP6 ARMC10 ARMCX1 ARPC1B ARSD ASAH2B ASAP3 ASPHD1 ASXL1 ASXL3 ATAD2 ATL3 ATP5MF ATP6AP2 ATP8B2 ATP9A ATXN2 B4GAT1 BAIAP2L1 BAZ1A BBIP1 BCAP31 BCAS4 BCAT1 BCL11A BCL2L1 BCLAF1 BCLAF3 BCORL1 BCR BEND5 BICC1 BLACAT1 BLOC1S5 BLOC1S6 BLVRA BMPER BMPR2 BNIP1 BNIP3 BOD1 BORA BRD7 BTG2 BTK BTN3A1 BUD31 C12orf57 C17orf58 C18orf54 C19orf84 C1GALT1C1 C1QTNF2 C1R C1S C1orf53 C2CD2 C2orf76 C3 C4BPB C5 C5AR1 C9orf40 CA12 CA5B CACNA1A CACNA2D4 CACNG8 CAGE1 CALB2 CALHM5 CAMK2D CARD11 CARD8 CARMIL1 CARNMT1 CASK CASP2 CAV1 CAV2 CBFB CCAR1 CCDC15 CCDC150 CCDC152 CCDC171 CCDC6 CCDC7 CCDC85A CCDC88A CCIN CCL13 CCL22 CCL23 CCL26 CCL3 CCL3L3 CCL4 CCL4L2 CCL7 CCN1 CCNA2 CCNDBP1 CCNE2 CCNQ CCNY CCSER1 CD19 CD2 CD207 CD24 CD248 CD300E CD300LB CD300LD CD37 CD46 CD53 CD58 CD59 CD7 CD82 CD9 CDC14B CDC23 CDC25C CDC42EP2 CDCA7L CDCP1 CDH2 CDH26 CDK1 CDK16 CDK5RAP2 CDKAL1 CDKN2A CDKN2AIP CDKN2C CDYL2 CEBPB CELF2 CENPE CENPU CEP126 CEP15 CEP295NL CEP78 CERCAM CERKL CERS2 CFAP251 CFAP68 CGNL1 CHD1L CHD3 CHEK1 CHI3L1 CHIT1 CHMP5 CHRNA7 CHST15 CHST2 CHST7 CLCF1 CLCN1 CLCN5 CLEC17A CLEC4A CLHC1 CLIC3 CLK4 CLPX CLRN3 CLTRN CLYBL CMBL CMC4 CNOT10 CNOT12 CNPPD1 CNRIP1 CNTRL COA1 COL16A1 COL18A1 COL25A1 COL26A1 COL5A3 COL6A3 COL7A1 COMT COQ2 CORIN COX20 CPSF4 CPZ CR1 CRABP2 CRACR2A CRADD CRCP CREB3 CREB3L1 CREBZF CRHBP CRIM1 CRIPT CT45A10 CTHRC1 CTPS1 CTPS2 CTSS CTTN CUL4B CUTC CUX1 CXCL16 CXCR5 CXXC5 CXorf38 CYB561A3 CYB5A CYB5R1 CYP20A1 CYP4X1 CYRIB CYSLTR1 CYTH3 DAG1 DARS1 DCAF16 DCK DCLRE1A DCP1A DDAH1 DDTL DDX18 DDX21 DDX3X DDX46 DDX50 DDX6 DEK DENR DEPDC4 DEPTOR DERA DESI2 DKK4 DLD DLGAP1 DLX2 DNA2 DNAH17 DNAJB4 DNAJC18 DNAL1 DNASE1L1 DOCK11 DOCK2 DPH6 DPM1 DPY30 DSCC1 DSE DSTYK DTNA DUSP11 DYNC1LI1 DYNC2I1 DYNC2LI1 DYRK3 E2F1 E2F7 E2F8 EBAG9 EBI3 EBP ECSCR EED EEF1AKMT2 EEIG1 EFCAB11 EFEMP1 EFEMP2 EFHC2 EFL1 EFNA1 EFNB1 EGFL6 EGR2 EHD3 EIF1AX EIF2B3 EIF2S1 EIF2S2 EIF2S3 EIF3A EIF3J EIF4E EIF4G3 EIF5AL1 ELAC1 ELF2 ELF4 ELK4 ELOVL3 EMILIN1 EMP1 ENO2 ENOPH1 ENOX2 ENTPD7 EPB41L3 EPHA1 EPHB1 EPOP EPS8 ERG ERN1 ERO1A ETV1 EVI2B EXOSC6 EXT1 EXTL3 F13A1 FADS2 FAIM2 FAM111A FAM111B FAM174B FAM185A FAM217B FAM219A FAM221A FAM227A FAM228B FANCB FANCI FAR1 FARP1 FARSB FASTKD3 FAXDC2 FBP1 FBXO5 FCF1 FCGR3A FGF10 FH FHAD1 FIBCD1 FICD FIGNL1 FKBP9 FLNA FLNB FMNL3 FMOD FNDC3B FNDC4 FOS FOSL1 FOSL2 FRMD4B FRY FSAF1 FUNDC1 FZD3 FZD6 G6PD GAB1 GABPB2 GABRB3 GAL GAL3ST4 GALNT1 GALNT4 GAN GAS6 GCLM GCNA GCNT1 GDI1 GDNF GEMIN2 GFPT1 GGACT GJA3 GJB2 GLA GLIPR2 GLRX2 GLS GLT8D2 GMNN GNAZ GNB3 GNG4 GNPNAT1 GOLGA5 GOLGA7 GOLGA8A GOLM2 GOLPH3L GP1BA GPC1 GPC4 GPD1L GPR143 GPR150 GPR160 GPR34 GPR37 GPR39 GPR68 GPR82 GRAMD1A GRAMD1B GRB10 GRHL1 GRIN2D GRIPAP1 GRM4 GSDMD GSTA4 GSTM3 GSTT2B GSTZ1 GTF2A2 GTF2F2 GYG1 H2AC17 H2AZ1 H2AZ2 H2BC8 H2BC9 H3C8 H4C3 HADH HAT1 HAUS3 HCK HCRTR1 HDGF HEG1 HELZ2 HHAT HHIPL2 HIC1 HLA-A HLA-DQA1 HLA-DQB1 HLA-DRA HLA-DRB1 HM13 HMGB1 HMGB2 HMMR HNMT HNRNPA1L2 HNRNPA3 HNRNPD HNRNPDL HNRNPF HNRNPH2 HNRNPH3 HNRNPU HPF1 HRC HRH2 HS3ST3A1 HSF2BP HSPA4L HSPA9 HSPB8 HSPD1 HTRA3 HUS1 HYAL1 ICAM1 ID2 IDH3A IDI1 IDS IER3 IFITM1 IFITM2 IFITM3 IFNAR1 IFNGR2 IFT22 IFT25 IFT54 IFT56 IFT81 IGFBP7 IGIP IGSF21 IGSF8 IGSF9 IKBIP IKBKE IKZF1 IL13RA1 IL1A IL1B IL2RA IL36G IL36RN IL4I1 IL6ST ING2 INO80C INSR INSYN2A IQSEC2 IRF2 IRGQ ISCU ISG15 ISLR ITGA5 ITGB1 ITPKB JADE1 JAZF1 JDP2 KALRN KATNBL1 KBTBD2 KCNC3 KCNC4 KCNG1 KCNH2 KCNIP3 KCNJ11 KCNJ12 KCNJ15 KCNJ5 KCNK3 KCNMB3 KCNN3 KCTD10 KCTD11 KDELR3 KDM3A KDM4D KDM5C KDM6A KIAA1586 KIAA1614 KIAA1755 KICS2 KIF13A KIF20A KIRREL1 KLC2 KLHDC1 KLHDC8A KLHL15 KLHL2 KLHL35 KRT15 KRT19 KYAT3 L3MBTL1 LAMC1 LAMP2 LARGE1 LARP1B LARS1 LDHA LDLRAD2 LEF1 LEPROT LGR5 LHFPL2 LHPP LIF LIME1 LIMK2 LIMS1 LIN54 LINS1 LMNB1 LMX1B LONRF2 LONRF3 LOXHD1 LRATD2 LRCH2 LRIG3 LRP8 LRR1 LRRC27 LRRC58 LRRC8A LRRCC1 LRRN2 LSAMP LSM11 LSM3 LTBP2 LTBP3 LXN LY6E LYG1 LYNX1 LYSMD4 LZTFL1 MACROD2 MAD2L1 MAFF MAGOHB MAK MAK16 MAMDC2 MAMLD1 MAN2B2 MAOA MAP1A MAP2K3 MAP3K4 MAP3K7CL MAP7 MAP7D3 MARCHF6 MARK1 MASP1 MASTL MATCAP2 MBD2 MBL2 MBTD1 MCF2L MCHR1 MCL1 MCM4 MCM8 MCMDC2 MCTS1 MCUB ME1 MECOM MECP2 MED14 MED4 MED7 MEF2C MEIS3 METRNL METTL21A METTL2A METTL4 MEX3A MFAP3 MGAT3 MGAT5 MGST3 MICU2 MID1IP1 MIF MISFA MKI67 MKNK1 MLLT3 MLPH MMGT1 MND1 MOB4 MORC3 MORC4 MOSMO MOSPD1 MOSPD2 MR1 MRC2 MRPL18 MRPL22 MRPL47 MSH2 MSH6 MSL3 MSX2 MT1F MT1G MT1H MT1M MT1X MTARC1 MTARC2 MTERF2 MTERF3 MTFR2 MTHFD1 MVB12B MX1 MX2 MYBPH MYC MYL12A MYL12B MYLK2 MYLK4 MYO1D MYO1E MYOF N4BP2 NAA10 NAE1 NALF1 NANOS3 NANP NAT1 NAV1 NAV2 NBPF3 NBR1 NCAPG NCEH1 NCS1 NDC80 NDEL1 NDNF NDUFAF6 NDUFB6 NDUFC2 NDUFS1 NEDD1 NEFH NEURL3 NFE2L3 NFIA NFIX NFKB2 NFKBIE NFXL1 NFYB NIF3L1 NIFK NIPSNAP3B NKAP NKRF NLGN2 NLGN4X NLN NLRP2 NMT2 NOAZFP NOL7 NOL9 NOPCHAP1 NOX4 NPAS1 NPAS2 NPC2 NPEPPS NPR2 NPTXR NR2C1 NR2F2 NR4A2 NSUN3 NT5DC3 NTAQ1 NTN1 NTNG2 NUAK2 NUDCD2 NUDT15 NUMB NUP107 NUP210 NXN NXPH4 OAS1 OAS2 OAS3 OCRL OFD1 OGFRL1 OLFM2 OLFM4 OLFML1 OR51E2 ORC3 ORC6 OSGEPL1 OSTC OSTF1 OTUD5 OTUD6B OXNAD1 OXTR P3H3 PABIR2 PACRGL PACS1 PAFAH1B2 PAIP2 PALLD PANX1 PANX2 PAPPA PAPSS2 PARD6B PARL PARVA PBDC1 PCBD2 PCBP4 PCGF1 PCOLCE2 PCYOX1 PDAP1 PDE3A PDE4A PDE6D PDGFA PDHA1 PDK3 PDRG1 PDSS1 PEAK1 PECR PEX6 PFKFB3 PFKFB4 PFKM PFKP PGBD2 PGBD5 PGK1 PGM2 PHACTR4 PHC2 PHEX PHF19 PHF20 PHLPP2 PI4K2B PIGM PIM2 PIN4 PIP4K2A PITX1 PKD1L1 PKD2 PKNOX1 PLAAT3 PLAAT4 PLAGL2 PLBD1 PLCD1 PLCG1 PLCL2 PLEKHA4 PLEKHA6 PLK4 PLPBP PLPP3 PLPP4 PLPPR2 PLS3 PLXNA1 PMEPA1 PMPCB PMS1 PNKD PNPLA8 POC5 POFUT2 POGZ POLE2 POLR2B POMGNT2 POMK POU2F2 PPA2 PPARD PPFIA4 PPHLN1 PPM1E PPM1N PPP1CB PPP1R3B PPP1R3D PPP2CA PPP2R5C PPP3R1 PPP6C PRAF2 PRDM8 PRDX4 PRELID3B PRICKLE2 PRIM2 PRKAA2 PRKACB PRKAG2 PRMT6 PROB1 PRP4K PRPF3 PRPH2 PRPS1 PRPS2 PRR16 PRRT2 PRRX2 PRTFDC1 PRTG PSEN2 PSMA3 PSMA4 PSMA5 PSMD12 PSTPIP2 PTGER2 PTK2 PTK7 PTP4A2 PTP4A3 PTPN22 PTPRO PTPRS PTPRU PUM1 PURA PXK PYGO1 PYURF QDPR QNG1 RAB13 RAB17 RAB29 RAB32 RAB33B RAB6A RAB9A RABL2A RAD54B RAMP3 RAP2C RAPGEF5 RASA4 RASD2 RASGEF1A RASGRF2 RASSF1 RBAK RBBP5 RBBP7 RBM24 RBM27 RBM3 RBM41 RBM43 RBM8A RBMX2 RBPMS2 RCAN1 RCL1 RCN1 RDH10 RECK REEP2 RELB RENBP REPS1 REPS2 REST RFX8 RFXAP RGL1 RHEX RHOF RHPN2 RIMKLA RIMKLB RIMS2 RMI1 RNF113A RNF115 RNF149 RP2 RPIA RPL26L1 RPL32 RPL39 RPL7L1 RPP25L RPS6KA3 RPS6KB1 RRM1 RRM2 RSBN1L RSRC2 RTTN RUFY4 RUNX2 S100A8 S100A9 S100Z S1PR5 SAMD8 SAR1A SAR1B SASH3 SAT1 SBNO1 SBSPON SCLT1 SCML1 SCN5A SDC4 SDE2 SEC14L2 SEC14L6 SEMA3B SEMA5A SEMA7A SEPTIN6 SERBP1 SERP2 SERPINE2 SERTAD4 SEZ6L2 SF3B1 SF3B6 SFR1 SGK1 SGMS2 SGTB SH2D2A SH3BP4 SH3KBP1 SHANK2 SHC3 SHCBP1 SHE SHPRH SKAP2 SKP1 SLAIN1 SLAMF8 SLC10A3 SLC12A8 SLC16A4 SLC16A7 SLC16A9 SLC20A1 SLC22A2 SLC22A3 SLC24A4 SLC25A14 SLC25A16 SLC25A28 SLC25A29 SLC25A30 SLC25A37 SLC25A43 SLC25A5 SLC2A6 SLC2A9 SLC30A5 SLC35A2 SLC35F2 SLC39A4 SLC41A2 SLC5A3 SLC6A16 SLC6A17 SLC6A8 SLC9A6 SLC9A7 SLIT2 SLITRK4 SMAD4 SMAD6 SMARCD3 SMARCE1 SMC3 SMC5 SMCHD1 SMIM3 SMIM5 SMIM8 SMS SMTNL2 SMURF2 SNAI3 SNRPD1 SNRPF SNTB2 SNX14 SNX2 SNX7 SOCS3 SORCS2 SORL1 SORT1 SOWAHD SOX11 SOX12 SPC25 SPCS3 SPECC1 SPG21 SPMIP4 SPOCD1 SPOP SPP1 SPRED2 SPRED3 SPRR2F SPRY3 SPRYD7 SPTAN1 SPTSSA SQLE SRGAP2C SRP19 SRPX2 SRRM1 SRSF1 SSPN SSR2 SSTR2 STAG2 STARD10 STARD5 STC2 STEEP1 STIL STK26 STK31 STK38 STN1 STON1 STOX1 STRAP STS SUMO2 SURF4 SUV39H2 SYAP1 SYBU SYNCRIP SYNGR1 SYT15B SYT3 SYTL5 TAB3 TAF12 TAF13 TAGLN2 TANC2 TAP1 TAPBP TAS2R31 TAS2R60 TATDN1 TBC1D12 TBC1D31 TBC1D8B TBL1X TBX18 TCAF2 TCEANC TCERG1 TCFL5 TCP1 TDRD9 TEAD2 TEAD3 TEDC1 TEK TENT4B TES TEX30 TFE3 TGIF1 TGM2 TGM5 THAP9 THBS3 THG1L THOC3 THUMPD3 TIAL1 TIMM17A TIMM8A TIPRL TJP1 TLE1 TLL1 TLR7 TLR8 TM9SF4 TMA16 TMCC2 TMCO1 TMEM138 TMEM158 TMEM161B TMEM164 TMEM168 TMEM170A TMEM176A TMEM176B TMEM183A TMEM185A TMEM187 TMEM218 TMEM248 TMEM25 TMEM255A TMEM41B TMEM51 TMEM65 TMEM70 TMPRSS11B TMSB4X TNC TNFRSF18 TNFRSF4 TNFRSF9 TNIK TNIP1 TNIP2 TNNI3 TNPO2 TNRC6C TNS1 TOM1 TOPBP1 TPBG TPM2 TPM4 TPRG1 TPRKB TPX2 TRA2A TRAF3 TRAPPC12 TRAPPC13 TRAPPC2 TRAPPC4 TRDN TRERF1 TRIM56 TRIM66 TRIM68 TRMT10C TRMT11 TRMT6 TRPA1 TSC22D1 TSC22D3 TSNAX TSPAN6 TTBK2 TTC27 TTC32 TTC39B TTC39C TTF1 TTF2 TUBA1C TUBA4A TUBB3 TUSC3 TXLNG TXNRD2 TYMP TYMS TZMP1 UACA UBA1 UBA3 UBE2A UBE2K UBE2Q1 UBE2Q2 UBE2Z UBR1 UBXN10 UBXN4 UCHL5 UCK2 UIMC1 UNC13A UPF3B UPK3BL1 USP1 USP11 USP13 USP25 USP27X USP3 USP9X UTP14A VAX1 VGLL3 VMP1 VPS36 VPS45 VRK1 VSIG4 VSTM2L VSTM5 WBP11 WDFY1 WDR47 WDR54 WDR75 WNT2B WNT5A WNT5B WRNIP1 WSB1 WWC2 WWP1 XIAP XKR7 XPNPEP1 XPNPEP2 XPNPEP3 XTBD1 YAP1 YEATS4 YWHAH ZBTB14 ZBTB33 ZC3HAV1L ZCCHC24 ZDHHC18 ZDHHC9 ZEB2 ZFAND4 ZFTA ZFX ZGRF1 ZHX1 ZMIZ2 ZMYND8 ZNF10 ZNF136 ZNF14 ZNF146 ZNF253 ZNF26 ZNF280C ZNF300 ZNF311 ZNF32 ZNF366 ZNF394 ZNF429 ZNF430 ZNF433 ZNF439 ZNF44 ZNF440 ZNF441 ZNF442 ZNF443 ZNF484 ZNF485 ZNF486 ZNF487 ZNF488 ZNF491 ZNF493 ZNF506 ZNF514 ZNF555 ZNF557 ZNF563 ZNF592 ZNF625 ZNF626 ZNF655 ZNF66 ZNF664 ZNF669 ZNF670 ZNF682 ZNF69 ZNF70 ZNF700 ZNF706 ZNF714 ZNF730 ZNF737 ZNF738 ZNF763 ZNF766 ZNF789 ZNF799 ZNF823 ZNF844 ZNF85 ZNF878 ZNF891 ZNF90 ZNF91 ZNF93 ZRSR2 ZSWIM4 ZW10 ZXDC

Column: MSB-19-e11627-s007.xlsx-eGRN-gene_name
Caption: 1,411–6,742 enhancers, and 1,454–3,869 genes (Fig 1E, Appendix Fig S4A–C; Table 1 and Datasets **[Link]**)  Dataset EV1  Click here for additional data file
Genes (1487): A4GALT AAMP AASS ABCA5 ABCD1 ABCE1 ABHD2 ABHD3 ABHD4 ACBD3 ACKR1 ACKR2 ACOT12 ACOT9 ACTBL2 ACTG2 ACTL6A ADAMTS14 ADAMTS15 ADAMTS17 ADARB1 ADARB2 ADCY1 ADD2 ADGRB2 ADGRE1 ADGRE3 ADH5 ADI1 ADIPOR1 ADRB2 ADSS2 AFDN AGBL3 AGPS AHCTF1 AHI1 AIF1L AIFM1 AIFM2 AK7 AKR1C1 AKR7A3 ALAS1 ALDH2 ALDH9A1 ALG6 ALG9 ALKBH5 ALPL ALYREF AMMECR1 AMOTL2 ANGPTL4 ANGPTL6 ANK3 ANKDD1A ANKEF1 ANKRD18B ANKRD36C ANKZF1 ANP32A ANP32E ANXA11 ANXA8 ANXA8L1 AOC1 AP1S2 AP1S3 APOE APOO AQP3 ARHGAP10 ARHGAP18 ARHGEF40 ARL13B ARL17A ARL6IP6 ARMC10 ARMCX1 ARPC1B ARSD ASAH2B ASAP3 ASPHD1 ASXL1 ASXL3 ATAD2 ATL3 ATP5MF ATP6AP2 ATP8B2 ATP9A ATXN2 B4GAT1 BAIAP2L1 BAZ1A BBIP1 BCAP31 BCAS4 BCAT1 BCL11A BCL2L1 BCLAF1 BCLAF3 BCORL1 BCR BEND5 BICC1 BLACAT1 BLOC1S5 BLOC1S6 BLVRA BMPER BMPR2 BNIP1 BNIP3 BOD1 BORA BORCS8-MEF2B BRD7 BTG2 BTK BTN3A1 BUD31 C12orf57 C17orf58 C18orf54 C19orf84 C1GALT1C1 C1QTNF2 C1R C1S C1orf53 C2CD2 C2orf76 C3 C4BPB C5 C5AR1 C9orf40 CA12 CA5B CACNA1A CACNA2D4 CACNG8 CAGE1 CALB2 CALHM5 CAMK2D CARD11 CARD8 CARMIL1 CARNMT1 CASK CASP2 CAV1 CAV2 CBFB CCAR1 CCDC15 CCDC150 CCDC152 CCDC171 CCDC6 CCDC7 CCDC85A CCDC88A CCIN CCL13 CCL22 CCL23 CCL26 CCL3 CCL3L3 CCL4 CCL4L2 CCL7 CCN1 CCNA2 CCNDBP1 CCNE2 CCNQ CCNY CCSER1 CD19 CD2 CD207 CD24 CD248 CD300E CD300LB CD300LD CD37 CD46 CD53 CD58 CD59 CD7 CD82 CD9 CDC14B CDC23 CDC25C CDC42EP2 CDCA7L CDCP1 CDH2 CDH26 CDK1 CDK16 CDK5RAP2 CDKAL1 CDKN2A CDKN2AIP CDKN2C CDYL2 CEBPB CELF2 CENPE CENPU CEP126 CEP15 CEP295NL CEP78 CERCAM CERKL CERS2 CFAP251 CFAP68 CGNL1 CHD1L CHD3 CHEK1 CHI3L1 CHIT1 CHMP5 CHRNA7 CHST15 CHST2 CHST7 CLCF1 CLCN1 CLCN5 CLEC17A CLEC4A CLHC1 CLIC3 CLK4 CLPX CLRN3 CLTRN CLYBL CMBL CMC4 CNOT10 CNOT12 CNPPD1 CNRIP1 CNTRL COA1 COL16A1 COL18A1 COL25A1 COL26A1 COL5A3 COL6A3 COL7A1 COMT COQ2 CORIN COX20 CPSF4 CPZ CR1 CRABP2 CRACR2A CRADD CRCP CREB3 CREB3L1 CREBZF CRHBP CRIM1 CRIPT CT45A10 CTHRC1 CTPS1 CTPS2 CTSS CTTN CUL4B CUTC CUX1 CXCL16 CXCR5 CXXC5 CXorf38 CYB561A3 CYB5A CYB5R1 CYP20A1 CYP4X1 CYRIB CYSLTR1 CYTH3 DAG1 DARS1 DCAF16 DCK DCLRE1A DCP1A DDAH1 DDTL DDX18 DDX21 DDX3X DDX46 DDX50 DDX6 DEK DENR DEPDC4 DEPTOR DERA DESI2 DLD DLGAP1 DLX2 DNA2 DNAH17 DNAJB4 DNAJC18 DNAL1 DNASE1L1 DOCK11 DOCK2 DPH6 DPM1 DPY30 DSCC1 DSE DSTYK DTNA DUSP11 DYNC1LI1 DYNC2I1 DYNC2LI1 DYRK3 E2F1 E2F7 E2F8 EBAG9 EBI3 EBP ECSCR EED EEF1AKMT2 EEIG1 EFCAB11 EFEMP1 EFEMP2 EFHC2 EFL1 EFNA1 EFNB1 EGFL6 EGR2 EHD3 EIF1AX EIF2B3 EIF2S1 EIF2S2 EIF2S3 EIF3A EIF3J EIF4E EIF4G3 EIF5AL1 ELAC1 ELF2 ELF4 ELK4 ELOVL3 EMILIN1 EMP1 ENO2 ENOPH1 ENOX2 ENTPD7 EPB41L3 EPHA1 EPHB1 EPOP EPS8 ERG ERO1A ETV1 EVI2B EXOSC6 EXT1 EXTL3 F13A1 FADS2 FAIM2 FAM111A FAM111B FAM174B FAM185A FAM217B FAM219A FAM221A FAM227A FAM228B FANCB FANCI FAR1 FARP1 FARSB FASTKD3 FAXDC2 FBP1 FBXO5 FCF1 FCGR3A FGF10 FH FHAD1 FIBCD1 FICD FIGNL1 FKBP9 FLNA FLNB FMNL3 FMOD FNDC3B FNDC4 FOS FOSL1 FOSL2 FRMD4B FRY FSAF1 FUNDC1 FZD3 FZD6 G6PD GAB1 GABPB2 GABRB3 GAL GAL3ST4 GALNT1 GALNT4 GAN GAS6 GCLM GCNA GCNT1 GDI1 GDNF GEMIN2 GFPT1 GGACT GJA3 GJB2 GLA GLIPR2 GLRX2 GLS GLT8D2 GMNN GNAZ GNB3 GNG4 GNPNAT1 GOLGA5 GOLGA7 GOLGA8A GOLM2 GOLPH3L GP1BA GPC1 GPC4 GPD1L GPR143 GPR150 GPR160 GPR34 GPR37 GPR39 GPR68 GPR82 GRAMD1A GRAMD1B GRB10 GRHL1 GRIN2D GRIPAP1 GRM4 GSDMD GSTA4 GSTM3 GSTT2B GSTZ1 GTF2A2 GTF2F2 GYG1 H2AC17 H2AZ1 H2AZ2 H2BC8 H2BC9 H3C8 H4C3 HADH HAT1 HAUS3 HCK HCRTR1 HDGF HEG1 HELZ2 HHAT HHIPL2 HIC1 HLA-A HLA-DQA1 HLA-DQB1 HLA-DRA HLA-DRB1 HM13 HMGB1 HMGB2 HMMR HNMT HNRNPA1L2 HNRNPA3 HNRNPD HNRNPDL HNRNPF HNRNPH2 HNRNPH3 HNRNPU HPF1 HRC HRH2 HS3ST3A1 HSF2BP HSPA4L HSPA9 HSPB8 HSPD1 HTRA3 HUS1 HYAL1 ICAM1 ID2 IDH3A IDI1 IDS IER3 IFITM1 IFITM2 IFITM3 IFNAR1 IFNGR2 IFT22 IFT25 IFT54 IFT56 IFT81 IGFBP7 IGIP IGSF21 IGSF8 IGSF9 IKBIP IKBKE IKZF1 IL13RA1 IL1A IL1B IL2RA IL36G IL36RN IL4I1 IL6ST ING2 INO80C INSR INSYN2A IQSEC2 IRF2 IRGQ ISCU ISG15 ISLR ITGA5 ITGB1 ITPKB JADE1 JAZF1 JDP2 KALRN KATNBL1 KBTBD2 KCNC3 KCNC4 KCNG1 KCNH2 KCNIP3 KCNJ11 KCNJ12 KCNJ15 KCNJ5 KCNK3 KCNMB3 KCNN3 KCTD10 KCTD11 KDELR3 KDM3A KDM4D KDM5C KDM6A KIAA1586 KIAA1614 KIAA1755 KICS2 KIF13A KIF20A KIRREL1 KLC2 KLHDC1 KLHDC8A KLHL15 KLHL2 KLHL35 KRT15 KRT19 KYAT3 L3MBTL1 LAMC1 LAMP2 LARGE1 LARP1B LARS1 LDHA LDLRAD2 LEF1 LEPROT LGR5 LHFPL2 LHPP LIF LIME1 LIMK2 LIMS1 LIN54 LINS1 LMNB1 LMX1B LONRF2 LONRF3 LOXHD1 LRATD2 LRCH2 LRIG3 LRP8 LRR1 LRRC27 LRRC58 LRRC8A LRRCC1 LRRN2 LSAMP LTBP2 LTBP3 LXN LY6E LYG1 LYNX1 LYSMD4 LZTFL1 MACROD2 MAD2L1 MAFF MAGOHB MAK MAK16 MAMDC2 MAMLD1 MAN2B2 MAOA MAP1A MAP2K3 MAP3K4 MAP3K7CL MAP7 MAP7D3 MARCHF6 MARK1 MASP1 MASTL MATCAP2 MBD2 MBL2 MBTD1 MCF2L MCHR1 MCL1 MCM4 MCM8 MCMDC2 MCTS1 MCUB ME1 MECOM MECP2 MED14 MED4 MED7 MEF2C MEIS3 METRNL METTL21A METTL2A METTL4 MEX3A MFAP3 MGAT3 MGAT5 MGST3 MICU2 MID1IP1 MIF MISFA MKI67 MKNK1 MLLT3 MLPH MMGT1 MND1 MOB4 MORC3 MORC4 MOSMO MOSPD1 MOSPD2 MR1 MRC2 MRPL18 MRPL22 MRPL47 MSH2 MSH6 MSL3 MSX2 MT1F MT1G MT1H MT1M MT1X MTARC1 MTARC2 MTERF2 MTERF3 MTFR2 MTHFD1 MVB12B MX1 MX2 MYBPH MYC MYL12A MYL12B MYLK2 MYLK4 MYO1D MYO1E MYOF N4BP2 NAA10 NAE1 NALF1 NANOS3 NANP NAT1 NAV1 NAV2 NBPF3 NBR1 NCAPG NCEH1 NCS1 NDC80 NDEL1 NDNF NDUFAF6 NDUFB6 NDUFC2 NDUFS1 NEDD1 NEFH NEURL3 NFE2L3 NFIA NFIX NFKB2 NFKBIE NFXL1 NFYB NIF3L1 NIFK NIPSNAP3B NKAP NKRF NLGN2 NLGN4X NLN NLRP2 NMT2 NOAZFP NOL7 NOL9 NOPCHAP1 NOX4 NPAS1 NPAS2 NPC2 NPEPPS NPTXR NR2C1 NR2F2 NR4A2 NSUN3 NT5DC3 NTAQ1 NTN1 NTNG2 NUAK2 NUDCD2 NUDT15 NUMB NUP107 NUP210 NXN NXPH4 OAS1 OAS2 OAS3 OCRL OFD1 OGFRL1 OLFM2 OLFM4 OLFML1 OR51E2 ORC3 ORC6 OSGEPL1 OSTC OSTF1 OTUD5 OTUD6B OXNAD1 OXTR P3H3 PABIR2 PACRGL PACS1 PAFAH1B2 PAIP2 PALLD PANX1 PANX2 PAPPA PAPSS2 PARD6B PARL PARVA PBDC1 PCBD2 PCBP4 PCGF1 PCOLCE2 PCYOX1 PDAP1 PDE3A PDE4A PDE6D PDGFA PDHA1 PDK3 PDRG1 PDSS1 PEAK1 PECR PEX6 PFKFB3 PFKFB4 PFKM PFKP PGBD2 PGBD5 PGM2 PHACTR4 PHC2 PHEX PHF19 PHF20 PHLPP2 PI4K2B PIGM PIM2 PIN4 PIP4K2A PITX1 PKD1L1 PKD2 PKNOX1 PLAAT3 PLAAT4 PLAGL2 PLBD1 PLCD1 PLCG1 PLCL2 PLEKHA4 PLEKHA6 PLK4 PLPBP PLPP3 PLPP4 PLPPR2 PLS3 PLXNA1 PMEPA1 PMPCB PMS1 PNKD PNPLA8 POC5 POFUT2 POGZ POLE2 POLR2B POLR2J3 POMGNT2 POMK POU2F2 PPA2 PPARD PPFIA4 PPHLN1 PPM1E PPM1N PPP1CB PPP1R3B PPP1R3D PPP2CA PPP2R5C PPP3R1 PPP6C PRAF2 PRDM8 PRDX4 PRELID3B PRICKLE2 PRIM2 PRKAA2 PRKACB PRKAG2 PRMT6 PROB1 PRP4K PRPF3 PRPH2 PRPS1 PRPS2 PRR16 PRRT2 PRRX2 PRTFDC1 PRTG PSEN2 PSMA3 PSMA4 PSMA5 PSMD12 PSTPIP2 PTGER2 PTK2 PTK7 PTP4A2 PTP4A3 PTPN22 PTPRO PTPRS PTPRU PUM1 PURA PXK PYGO1 PYURF QDPR QNG1 RAB13 RAB17 RAB29 RAB32 RAB33B RAB6A RAB9A RABL2A RAD54B RAMP3 RAP2C RAPGEF5 RASA4 RASD2 RASGEF1A RASGRF2 RASSF1 RBAK RBBP5 RBBP7 RBM24 RBM27 RBM3 RBM41 RBM43 RBM8A RBMX2 RBPMS2 RCAN1 RCL1 RCN1 RDH10 RECK REEP2 RELB RENBP REPS1 REPS2 REST RFX8 RFXAP RGL1 RHEX RHOF RHPN2 RIMKLA RIMKLB RIMS2 RMI1 RNF113A RNF115 RNF149 RP2 RPIA RPL26L1 RPL32 RPL39 RPL7L1 RPP25L RPS6KA3 RPS6KB1 RRM1 RRM2 RSBN1L RSRC2 RTTN RUFY4 RUNX2 S100A8 S100A9 S100Z S1PR5 SAMD8 SAR1A SAR1B SASH3 SAT1 SBNO1 SBSPON SCLT1 SCML1 SCN5A SDC4 SDE2 SEC14L2 SEC14L6 SEMA3B SEMA5A SEMA7A SEPTIN6 SERBP1 SERP2 SERPINE2 SERTAD4 SEZ6L2 SF3B1 SF3B6 SFR1 SGK1 SGMS2 SGTB SH2D2A SH3BP4 SH3KBP1 SHANK2 SHC3 SHCBP1 SHE SHPRH SKAP2 SKP1 SLAIN1 SLAMF8 SLC10A3 SLC12A8 SLC16A4 SLC16A7 SLC16A9 SLC20A1 SLC22A2 SLC22A3 SLC24A4 SLC25A14 SLC25A16 SLC25A28 SLC25A29 SLC25A30 SLC25A37 SLC25A43 SLC25A5 SLC2A6 SLC2A9 SLC30A5 SLC35A2 SLC35F2 SLC39A4 SLC41A2 SLC5A3 SLC6A16 SLC6A17 SLC6A8 SLC9A6 SLC9A7 SLIT2 SLITRK4 SMAD4 SMAD6 SMARCD3 SMARCE1 SMC3 SMC5 SMCHD1 SMIM3 SMIM5 SMIM8 SMS SMTNL2 SMURF2 SNAI3 SNRPD1 SNRPF SNTB2 SNX14 SNX2 SNX7 SOCS3 SORCS2 SORL1 SORT1 SOWAHD SOX11 SOX12 SPC25 SPCS3 SPECC1 SPG21 SPMIP4 SPOCD1 SPOP SPP1 SPRED2 SPRED3 SPRR2F SPRY3 SPRYD7 SPTAN1 SPTSSA SQLE SRGAP2C SRP19 SRPX2 SRRM1 SRSF1 SSPN SSR2 SSTR2 STAG2 STARD10 STARD5 STC2 STEEP1 STIL STK26 STK31 STK38 STON1 STOX1 STRAP STS SUMO2 SURF4 SUV39H2 SYAP1 SYBU SYNCRIP SYNGR1 SYT3 SYTL5 TAB3 TAF12 TAF13 TAGLN2 TANC2 TAP1 TAPBP TAS2R31 TAS2R60 TATDN1 TBC1D12 TBC1D31 TBC1D8B TBL1X TBX18 TCAF2 TCEANC TCERG1 TCFL5 TCP1 TDRD9 TEAD2 TEAD3 TEDC1 TEK TENT4B TES TEX30 TFE3 TGIF1 TGM2 TGM5 THAP9 THBS3 THG1L THOC3 THUMPD3 TIAL1 TIMM17A TIMM8A TIPRL TJP1 TLE1 TLL1 TLR7 TLR8 TM9SF4 TMA16 TMCC2 TMCO1 TMEM138 TMEM158 TMEM161B TMEM164 TMEM168 TMEM170A TMEM176A TMEM176B TMEM183A TMEM185A TMEM187 TMEM218 TMEM248 TMEM25 TMEM255A TMEM41B TMEM51 TMEM65 TMEM70 TMPRSS11B TMSB4X TNC TNFRSF18 TNFRSF4 TNFRSF9 TNIK TNIP1 TNIP2 TNNI3 TNPO2 TNRC6C TNS1 TOM1 TOPBP1 TPBG TPM2 TPM4 TPRG1 TPRKB TPX2 TRA2A TRAF3 TRAPPC12 TRAPPC13 TRAPPC2 TRAPPC4 TRDN TRERF1 TRIM56 TRIM66 TRIM68 TRMT10C TRMT11 TRMT6 TRPA1 TSC22D1 TSC22D3 TSNAX TSPAN6 TTBK2 TTC27 TTC32 TTC39B TTC39C TTF1 TTF2 TUBA1C TUBA4A TUBB3 TUSC3 TXLNG TXNRD2 TYMP TYMS TZMP1 UACA UBA1 UBA3 UBE2A UBE2K UBE2Q1 UBE2Q2 UBE2Z UBR1 UBXN10 UBXN4 UCHL5 UCK2 UIMC1 UNC13A UPF3B UPK3BL1 USP1 USP11 USP13 USP25 USP27X USP3 USP9X UTP14A VAX1 VGLL3 VMP1 VPS36 VPS45 VRK1 VSIG4 VSTM2L VSTM5 WBP11 WDFY1 WDR47 WDR54 WDR75 WNT2B WNT5A WNT5B WRNIP1 WSB1 WWC2 WWP1 XIAP XKR7 XPNPEP1 XPNPEP2 XPNPEP3 XTBD1 YAP1 YEATS4 YWHAH ZBTB14 ZBTB33 ZC3HAV1L ZCCHC24 ZDHHC18 ZDHHC9 ZEB2 ZFAND4 ZFTA ZFX ZGRF1 ZHX1 ZMIZ2 ZMYND8 ZNF10 ZNF136 ZNF14 ZNF146 ZNF253 ZNF26 ZNF280C ZNF300 ZNF311 ZNF32 ZNF366 ZNF394 ZNF429 ZNF430 ZNF433 ZNF439 ZNF44 ZNF440 ZNF441 ZNF442 ZNF443 ZNF484 ZNF485 ZNF486 ZNF487 ZNF488 ZNF491 ZNF493 ZNF506 ZNF514 ZNF555 ZNF557 ZNF563 ZNF592 ZNF625 ZNF626 ZNF655 ZNF66 ZNF664 ZNF669 ZNF670 ZNF682 ZNF69 ZNF70 ZNF700 ZNF706 ZNF714 ZNF730 ZNF737 ZNF738 ZNF763 ZNF766 ZNF789 ZNF799 ZNF823 ZNF844 ZNF85 ZNF878 ZNF891 ZNF90 ZNF91 ZNF93 ZRSR2 ZSWIM4 ZW10 ZXDC

Column: MSB-19-e11627-s012.xlsx-eGRN-TF_name
Caption: same parameters as described above and obtained additional eGRNs for primary CD4+ T‐cells (Dataset **EV5**)  Dataset EV5  Click here for additional data file
Genes (34): BRCA1 CEBPG CREB5 DDIT3 E2F6 E4F1 ETV7 FOXC1 FOXO6 FOXQ1 GMEB2 HESX1 HEY1 HLF HSF1 IRF4 IRF7 IRF8 IRF9 JUND KLF13 KLF6 MECP2 MZF1 NFIL3 NFKB2 NR4A2 NRF1 PPARD REL RELB SNAI1 SP4 STAT2
